Paper: PMC13655668
Gene lists read by software from the paper's tables and supplementary files (Rummagene). Names were converted to human gene symbols, whatever the organism studied; row order is not kept.

Column: v1.xml-Table_2-Target_Protein
Genes (7): CYBB, ATG4D, CHAC1, HILPDA, ABCC1, HMOX1, PGD
